Paper: PMC8606524
Gene lists read by software from the paper's tables and supplementary files (Rummagene). Names were converted to human gene symbols, whatever the organism studied; row order is not kept.

Column: Table_2.DOCX-0-gene
Caption: respectively. According to the filtering criteria (adjusted p < 0.05 and fold change > **2**)  Click here for additional data file
Genes (187): AMBRA1, APOL1, ARNT, ARSA, ARSB, ATF4, ATF6, ATG10, ATG12, ATG16L1, ATG16L2, ATG2A, ATG2B, ATG3, ATG4A, ATG4B, ATG4C, ATG4D, ATG5, ATG7, ATG9A, ATIC, BAG1, BAG3, BAK1, BAX, BCL2, BCL2L1, BECN1, BID, BIRC5, BIRC6, BNIP1, BNIP3, CALCOCO2, CAMKK2, CANX, CAPN1, CAPN10, CAPN2, CAPNS1, CASP1, CASP3, CASP4, CASP8, CCL2, CD46, CDKN1A, CDKN1B, CDKN2A, CFLAR, CHMP2B, CHMP4B, CLN3, CTSB, CTSD, CXCR4, DAPK1, DAPK2, DDIT3, DIRAS3, DLC1, DNAJB1, DRAM1, EDEM1, EEF2, EEF2K, EIF2AK2, EIF2AK3, EIF2S1, EIF4EBP1, EIF4G1, ERBB2, ERN1, FADD, FAS, FKBP1A, FKBP1B, FOS, FOXO1, FOXO3, GAA, GABARAP, GABARAPL1, GABARAPL2, GAPDH, GNAI3, GOPC, HDAC1, HDAC6, HGS, HIF1A, HSP90AB1, HSPA5, HSPA8, HSPB8, IKBKB, IKBKE, ITGA3, ITGA6, ITGB1, ITGB4, ITPR1, KIF5B, KLHL24, LAMP1, LAMP2, MAP1LC3B, MAP2K7, MAPK1, MAPK3, MAPK8, MAPK8IP1, MAPK9, MBTPS2, MLST8, MTMR14, MTOR, MYC, NAF1, NAMPT, NBR1, NCKAP1, NFE2L2, NFKB1, NPC1, NRG1, P4HB, PARP1, PEA15, PELP1, PEX14, PEX3, PIK3C3, PIK3R4, PINK1, PPP1R15A, PRKAB1, PRKAR1A, PRKCD, PTEN, RAB11A, RAB1A, RAB24, RAB33B, RAB5A, RAB7A, RAC1, RAF1, RB1, RB1CC1, RELA, RGS19, RHEB, RPS6KB1, RPTOR, SAR1A, SERPINA1, SESN2, SH3GLB1, SIRT1, SIRT2, SPHK1, SPNS1, SQSTM1, ST13, STK11, TBK1, TM9SF1, TMEM74, TP53, TP53INP2, TSC1, TSC2, TUSC1, ULK1, ULK2, ULK3, USP10, UVRAG, VAMP3, VAMP7, VEGFA, WDR45, WIPI1, WIPI2, ZFYVE1

Column: Table_1.DOCX-0-gene
Caption: TCGA were identified. The detailed analytic information of the autophagy-related genes is presented in **Supplementary Tables 1**  Click here for additional data file
Genes (198): AMBRA1, APOL1, ARNT, ARSA, ARSB, ATF4, ATF6, ATG10, ATG101, ATG12, ATG16L1, ATG16L2, ATG2A, ATG2B, ATG3, ATG4A, ATG4B, ATG4C, ATG4D, ATG5, ATG7, ATG9A, ATIC, BAG1, BAK1, BAX, BCL2, BCL2L1, BECN1, BID, BIRC5, BIRC6, BNIP1, BNIP3, CALCOCO2, CAMKK2, CANX, CAPN1, CAPN10, CAPN2, CAPNS1, CASP3, CASP8, CCL2, CCR2, CD46, CDKN1A, CDKN1B, CDKN2A, CFLAR, CHMP2B, CHMP4B, CLN3, CTSB, CTSD, CTSL, CXCR4, DAPK1, DAPK2, DDIT3, DIRAS3, DLC1, DNAJB1, DRAM1, EDEM1, EEF2, EEF2K, EIF2AK2, EIF2AK3, EIF2S1, EIF4EBP1, EIF4G1, ERBB2, ERN1, ERO1A, FADD, FAS, FKBP1A, FKBP1B, FOS, FOXO1, FOXO3, GAA, GABARAP, GABARAPL1, GABARAPL2, GAPDH, GNAI3, GOPC, HDAC1, HDAC6, HGS, HIF1A, HSP90AB1, HSPA5, HSPA8, HSPB8, IFNG, IKBKB, IKBKE, IL24, ITGA3, ITGA6, ITGB1, ITGB4, ITPR1, KIF5B, KLHL24, LAMP1, LAMP2, MAP1LC3A, MAP1LC3B, MAP2K7, MAPK1, MAPK3, MAPK8, MAPK8IP1, MAPK9, MBTPS2, MLST8, MTMR14, MTOR, MYC, NAMPT, NBR1, NCKAP1, NFE2L2, NFKB1, NLRC4, NPC1, NRG1, P4HB, PARP1, PEA15, PELP1, PEX14, PEX3, PIK3C3, PIK3R4, PINK1, PPP1R15A, PRKAB1, PRKAR1A, PRKCD, PRKCQ, PRKN, PTEN, RAB11A, RAB1A, RAB24, RAB33B, RAB5A, RAB7A, RAC1, RACK1, RAF1, RB1, RB1CC1, RELA, RGS19, RHEB, RPS6KB1, RPTOR, RUBCN, SAR1A, SERPINA1, SESN2, SH3GLB1, SIRT1, SIRT2, SPHK1, SPNS1, SQSTM1, ST13, STK11, SUPT20H, TBK1, TM9SF1, TMEM74, TNFSF10, TP53, TP53INP2, TP73, TSC1, TSC2, TUSC1, ULK1, ULK3, USP10, UVRAG, VAMP3, VEGFA, WDFY3, WDR45, WDR45B, WIPI1, WIPI2, ZFYVE1
